Gene lists read by software from the paper's tables and supplementary files (Rummagene). Names were converted to human gene symbols, whatever the organism studied; row order is not kept.

Genes (13): FOSL1, RELA, KDM6B, TCF7, KMT2B, BRD4, KMT2D, DROSHA, NUMBL, SUFU, TGFB1, PKM, GATA3
Column: 41467_2019_10102_MOESM7_ESM.xlsx-Figure_3d-Unnamed_3; 41467_2019_10102_MOESM7_ESM.xlsx-Figure_5f-Unnamed_2
Caption: GSE119800 (RIPseq of CBFB and hnRNPK). GSE129314 (RUNX1 ChIPseq). The source data underlying Figs. **1a**  Source Data

Genes (14): RELA, DROSHA, KMT2D, KDM6B, TCF7, NUMBL, SUFU, TGFB1, BRD4, KMT2B, GATA3, RUNX1, PKM, FOSL1
Column: 41467_2019_10102_MOESM7_ESM.xlsx-Figure_6d-Unnamed_6
Caption: GSE119800 (RIPseq of CBFB and hnRNPK). GSE129314 (RUNX1 ChIPseq). The source data underlying Figs. **1a**  Source Data

Genes (12): FOSL1, PKM, MEN1, KDM6B, DROSHA, RELA, NUMBL, TCF7, SUFU, BRD4, TGFB1, GATA3
Column: 41467_2019_10102_MOESM7_ESM.xlsx-Supp_Fig_7g-Unnamed_8
Caption: GSE119800 (RIPseq of CBFB and hnRNPK). GSE129314 (RUNX1 ChIPseq). The source data underlying Figs. **1a**  Source Data

Genes (7): NUMBL, PKM, TGFB1, DROSHA, FOSL1, TCF7, SUFU
Column: 41467_2019_10102_MOESM7_ESM.xlsx-Supp_Fig_7h-Unnamed_8
Caption: GSE119800 (RIPseq of CBFB and hnRNPK). GSE129314 (RUNX1 ChIPseq). The source data underlying Figs. **1a**  Source Data

Paper: PMC6502810
